Paper: PMC8920043
Source: Rummagene, which extracts columns of genes from supplementary tables. Genes are given as human symbols even where the study used another organism, and not in the table's order.

Column: Table_10.docx-0-Targeted_gene_sequencing; Table_9.docx-0-Targeted_gene_sequencing; Table_12.docx-0-Variables
Caption: Click here for additional data file
Genes (28): ARID1A, ASXL2, BCORL1, CREBBP, CUX1, DNM2, DNMT3A, EP300, EZH2, FAT1, FBXW7, JAK1, JAK2, JAK3, KMT2D, KRAS, NOTCH1, NOTCH2, NRAS, NSD2, PHF6, PRDM1, PTEN, RELN, TET2, TP53, USP7, WT1

Column: Table_1.docx-0-FITC
Caption: lineage features of leukemic cells were determined according to standard techniques (11, 12) ( **Supplementary Table 1**)  Click here for additional data file
Genes (5): CD36, CD8A, DNTT, FCGR1A, FUT4

Column: Table_11.docx-0-Variables
Caption: Click here for additional data file
Genes (24): ARID1A, ASXL2, BCORL1, CUX1, DNM2, DNMT3A, EP300, EZH2, FAT1, FBXW7, JAK1, JAK2, JAK3, KMT2D, KRAS, NOTCH1, NOTCH2, NRAS, NSD2, PRDM1, PTEN, TET2, USP7, WT1

Column: Table_3.docx-0-ABL1
Caption: Click here for additional data file
Genes (9): CALR, DNM2, FANCG, IKZF1, MYD88, PRF1, SETBP1, SF1, XIAP

Column: Table_3.docx-0-AKT1
Caption: Click here for additional data file
Genes (9): CCND1, DNMT3A, FAT1, JAK1, MYH11, PTEN, SH2B3, TET2, XPO1

Column: Table_3.docx-0-ALAS2
Caption: Click here for additional data file
Genes (9): CBL, DIS3, FGFR3, JAK2, MAPK1, PTPN11, SF3A1, TAL1, ZRSR2

Column: Table_3.docx-0-ASXL1
Caption: Click here for additional data file
Genes (9): CCND3, EGFR, FLT3, JAK3, MAFB, PAX5, STX11, TNFAIP3, ZMYM3

Column: Table_3.docx-0-ARID1A
Caption: Click here for additional data file
Genes (8): CDKN1A, EP300, FBXW7, KMT2D, NOTCH1, PRMT5, SF3B1, TP53

Column: Table_3.docx-0-ATM
Caption: Click here for additional data file
Genes (8): CEBPA, EPHA7, KIT, NOTCH2, PRPF40B, SUZ12, TENT5C, TRAF3

Column: Table_3.docx-0-ABCB1
Caption: Click here for additional data file
Genes (8): CREBBP, ETV6, GATA2, KRAS, NPM1, PHF6, SMC1A, U2AF1

Column: Table_3.docx-0-ADAMTS13
Caption: Click here for additional data file
Genes (8): CSF3R, EZH2, GATA3, LYST, NRAS, RUNX1, SMC3, U2AF2

Column: Table_3.docx-0-BIRC3
Caption: Click here for additional data file
Genes (7): CUX1, EED, IDH1, NF1, RELN, SRSF2, UNC13D

Column: Table_3.docx-0-BCL2
Caption: Click here for additional data file
Genes (8): CYLD, ECT2L, IDH2, MAF, PRDM1, RAB27A, STXBP2, WAS

Column: Table_3.docx-0-BCL6
Caption: Click here for additional data file
Genes (8): CRLF2, FANCA, IL7R, MPL, NSD2, PDGFRB, RB1, SF1

Column: Table_3.docx-0-BRAF
Caption: Click here for additional data file
Genes (8): DDX3X, FANCC, ITK, MYC, PIK3CA, SAMHD1, SH2D1A, WT1
